Paper: PMC8118496
Source: Rummagene, which extracts columns of genes from supplementary tables. Genes are given as human symbols even where the study used another organism, and not in the table's order.

Column: pbio.3001221.s020.xlsx-S11_Fig-Unnamed_0
Caption: 0.05; mean ± SEM. The numerical data underlying the plots can be found in **S6 Data**  Numerical raw data.All numerical raw data associated with S1A, S1B, S4A, S4B, S6A, S6B, S7, S8A, S8B, S9, S11 and S12A–S12C Figs. File contains multiple tabs with labels corresponding to the relevant figure.(XLSX)  Click here for additional data file
Genes (5): CXCL1, CXCL10, CXCL11, CXCL3, CXCL8

Column: pbio.3001221.s014.docx-0-Gene_name
Caption: ABI StepOnePlus Real-Time PCR system, as previously described [16] using the primers listed in **S2 Table**  List of primers used for q-PCR.(DOCX)  Click here for additional data file
Genes (8): CXCL1, CXCL10, CXCL11, CXCL2, CXCL3, CXCL8, HPRT1, TP53
